Gene lists read by software from the paper's tables and supplementary files (Rummagene). Names were converted to human gene symbols, whatever the organism studied; row order is not kept.

Genes (54): ROBO2, CALHM4, ATP10B, RUNX1T1, CADM2, KCND2, SYT1, GASK1B, ESRRG, CLINT1, NR3C2, MBIP, PCDH10, HTR1B, SORCS1, UNC5C, CALB1, ERBB4, MAP2, BRAF, ACTR3C, B3GALT1, CACNB2, FSIP2, MOB3B, BBX, PRUNE2, ITGA1, PDZRN3, TBX3, IRX1, CDH7, BOD1L1, PCDH9, CUL3, CDH18, HPGDS, FGF14, SLC16A7, RXFP1, MAP1LC3C, TSN, NETO1, SETBP1, RAG2, DICER1, SMC2, TYRP1, MEF2C, NPY, IRX4, COL12A1, PTN, UTP25
Column: 41598_2023_45201_MOESM6_ESM.xlsx-2_DEPs_Bronchial-Unnamed_8
Caption: bronchial cells (log2 fold change > 1 and adjusted p < 0.1) (Supplementary Fig. **S2**)  Supplementary Table S2

Genes (31): XIRP2, NDUFB2, GPATCH2, DOCK10, EBF1, PABPC4L, TMEM64, ITGBL1, ZNF804A, PAWR, ATP6V0E2, CHRM2, GCNT1, MPDZ, CLMN, GABRB2, PLD5, CNTN3, C9orf72, FBXO15, PTH2R, STK31, GRIA2, NSUN6, TRAPPC3L, IRX2, PDLIM5, BMPR1B, CYLC2, TRIQK, SYT4
Column: 41598_2023_45201_MOESM6_ESM.xlsx-2_DEPs_Bronchial-Unnamed_10
Caption: bronchial cells (log2 fold change > 1 and adjusted p < 0.1) (Supplementary Fig. **S2**)  Supplementary Table S2

Genes (129): NR1D2, RAB12, TRIM67, SNX29, MAP2, RAPGEF2, MAPK4, PICALM, PPP2R3A, PAWR, SLC12A2, ANK2, DHX35, CYB5R2, HNRNPH1, TMEM161B, EYA1, AGFG1, KCND2, OR2C3, PCCB, GCFC2, MCF2L, WDR37, ST3GAL4, MAN1A1, ATP11B, FBXO11, CLEC5A, MTMR10, DACH1, SPDL1, PLCB1, IGSF5, SLC22A1, PTP4A3, LMBRD2, DNAJC6, CLNK, TSPAN8, ZBTB18, CLEC14A, DLG2, EDEM1, CHRM2, EFNA5, CDH13, NCAM1, PLPPR1, PBX1, DNAJB6, CTSL, KCNJ3, RBP1, HDDC2, RET, CTBP2, KCNS3, KCNT2, TENM3, LIMCH1, C1QL3, GJA10, B3GALT5, SMAP1, ISL1, CROT, SKAP2, AIG1, CPA6, TFCP2L1, TBL1XR1, RIMBP2, MSX2, NEIL3, TGOLN2, ANKRD7, WASHC2A, THAP2, SLC30A9, NPSR1, RDH14, GLB1L3, PAX6, TMEFF2, CD109, TYW1, MGMT, SLF2, MPHOSPH6, KIT, IL12A, RPL15, MEX3C, KIAA0319L, CDH11, MMP16, LDB2, MYO16, PLA1A, MSX1, SMOC1, GALC, GFRA1, GAP43, CPEB4, ENOSF1, ARHGAP10, RETNLB, TMEM273, RETREG1, SEMA6A, IGFBP7, ZMYND11, FBXO21, PPP1R2B, ABCA13, PLEKHF1, C1QTNF7, NPHP4, PLCB4, HECTD1, LRIG1, GPAT3, FOXN3, FOXG1, ROBO1, OPRM1, WNT5A
Column: 41598_2023_45201_MOESM6_ESM.xlsx-3_DEPs_Nasal-Unnamed_8
Caption: bronchial cells (log2 fold change > 1 and adjusted p < 0.1) (Supplementary Fig. **S2**)  Supplementary Table S2

Genes (98): PDGFRA, CAMK2D, B3GAT2, CTXN3, SH3BGR, RDH14, DIP2C, HS3ST1, TMEM33, SOX2, MTPN, BOD1, THAP2, ATRNL1, KCNS3, LMX1A, TM4SF20, CPPED1, NKX6-1, PLCB1, RSU1, TPD52L1, SLC10A1, CAVIN4, KBTBD8, RUFY1, ASAH2, ZMYM4, AJAP1, STX18, NOS1, STAG1, RGS17, ARV1, PARP8, C19orf12, MEF2C, TRPM1, OR9A4, TCF7L1, ADARB2, HSD17B2, KIRREL3, ERC2, DAPK1, MYO10, ABCB4, SEC23A, CLASP1, NSG2, EDRF1, DRGX, CPEB2, PLET1, QDPR, XKR9, IGF2R, SKA1, DZIP3, BMS1, ATP11A, FOXN2, NMNAT3, STX2, B3GALT5, TTC8, POPDC2, LSAMP, GALNT13, BMPER, ADAT2, IRS2, SCHIP1, SLIT3, UCHL1, TSPAN8, HHAT, EBF3, GCSAML, VEGFC, BACH2, THRB, NR3C2, UBE2E1, SGCD, PTPRM, MZT1, TYMS, DCTD, SMAD4, SKP2, PAX2, TSNARE1, AK4, TMX4, SYT1, ADSS2, EED
Column: 41598_2023_45201_MOESM6_ESM.xlsx-3_DEPs_Nasal-Unnamed_10
Caption: bronchial cells (log2 fold change > 1 and adjusted p < 0.1) (Supplementary Fig. **S2**)  Supplementary Table S2

Genes (9): ACTR3C, ESRRG, PRUNE2, MOB3B, KCND2, CUL3, BOD1L1, B3GALT1, MAP2
Column: 41598_2023_45201_MOESM6_ESM.xlsx-4_DEPs_Bronchial_shared_peaks-Unnamed_8
Caption: bronchial cells (log2 fold change > 1 and adjusted p < 0.1) (Supplementary Fig. **S2**)  Supplementary Table S2

Genes (7): XIRP2, PTH2R, ATP6V0E2, GPATCH2, GCNT1, DOCK10, C9orf72
Column: 41598_2023_45201_MOESM6_ESM.xlsx-4_DEPs_Bronchial_shared_peaks-Unnamed_10
Caption: bronchial cells (log2 fold change > 1 and adjusted p < 0.1) (Supplementary Fig. **S2**)  Supplementary Table S2

Genes (46): NETO1, HTR1B, RUNX1T1, CALB1, SLC16A7, SMC2, CLINT1, ITGA1, CDH18, GASK1B, PDZRN3, CALHM4, NPY, CDH7, MEF2C, UNC5C, BOD1L1, UTP25, FGF14, ERBB4, ATP10B, TYRP1, NR3C2, PCDH9, BRAF, TBX3, MBIP, SYT1, CADM2, COL12A1, RAG2, SETBP1, PCDH10, IRX4, ROBO2, DICER1, SORCS1, MAP1LC3C, PTN, IRX1, BBX, CACNB2, FSIP2, RXFP1, HPGDS, TSN
Column: 41598_2023_45201_MOESM6_ESM.xlsx-6_DEPs_Bronch_blackwhite_peaks-Unnamed_8
Caption: bronchial cells (log2 fold change > 1 and adjusted p < 0.1) (Supplementary Fig. **S2**)  Supplementary Table S2

Genes (24): CHRM2, NSUN6, MPDZ, CYLC2, PAWR, PDLIM5, SYT4, ITGBL1, CNTN3, TRIQK, PLD5, ZNF804A, FBXO15, GRIA2, TRAPPC3L, GABRB2, TMEM64, NDUFB2, CLMN, EBF1, STK31, IRX2, BMPR1B, PABPC4L
Column: 41598_2023_45201_MOESM6_ESM.xlsx-6_DEPs_Bronch_blackwhite_peaks-Unnamed_10
Caption: bronchial cells (log2 fold change > 1 and adjusted p < 0.1) (Supplementary Fig. **S2**)  Supplementary Table S2

Genes (125): C1QTNF7, MSX1, CD109, GLB1L3, SPDL1, RAB12, PICALM, SLC22A1, RPL15, TENM3, IGSF5, PAX6, LRIG1, GJA10, ANKRD7, KCNS3, MAP2, IGFBP7, GALC, PLEKHF1, HDDC2, GPAT3, CPEB4, FOXG1, SEMA6A, TMEFF2, MAPK4, IL12A, PCCB, MCF2L, CLEC5A, C1QL3, WNT5A, B3GALT5, PLPPR1, GAP43, TBL1XR1, RAPGEF2, SNX29, TMEM161B, GFRA1, CPA6, DHX35, PLCB4, ABCA13, TRIM67, HECTD1, MPHOSPH6, PBX1, EDEM1, TSPAN8, PTP4A3, ZBTB18, AGFG1, MYO16, WDR37, MMP16, LDB2, CROT, GCFC2, MSX2, ATP11B, ROBO1, NEIL3, TYW1, DNAJC6, DLG2, NPHP4, FBXO11, KIAA0319L, CTSL, AIG1, HNRNPH1, ZMYND11, ENOSF1, FOXN3, KCND2, RETREG1, TMEM273, EFNA5, RDH14, MTMR10, RIMBP2, KCNJ3, PLCB1, FBXO21, LIMCH1, LMBRD2, DACH1, RETNLB, OPRM1, WASHC2A, NR1D2, ISL1, RET, MAN1A1, DNAJB6, MGMT, ARHGAP10, SLC12A2, PAWR, RBP1, ANK2, NPSR1, OR2C3, TGOLN2, SLC30A9, EYA1, PPP1R2B, PPP2R3A, CLNK, NCAM1, KCNT2, CYB5R2, SMOC1, CLEC14A, KIT, PLA1A, CDH11, MEX3C, SMAP1, TFCP2L1, SLF2, CDH13, THAP2
Column: 41598_2023_45201_MOESM6_ESM.xlsx-7_DEPs_Nasal_blackwhite_peaks-Unnamed_8
Caption: bronchial cells (log2 fold change > 1 and adjusted p < 0.1) (Supplementary Fig. **S2**)  Supplementary Table S2

Genes (95): SLIT3, ASAH2, FOXN2, NMNAT3, RGS17, SLC10A1, TM4SF20, DRGX, XKR9, PLET1, RUFY1, NKX6-1, B3GAT2, GCSAML, B3GALT5, SEC23A, ADSS2, TYMS, PARP8, CPPED1, DCTD, ATP11A, NSG2, CAVIN4, BOD1, RDH14, BMPER, VEGFC, SKP2, TTC8, AK4, HSD17B2, NOS1, TPD52L1, HS3ST1, ZMYM4, PAX2, GALNT13, UBE2E1, ABCB4, NR3C2, MYO10, SCHIP1, TMEM33, SH3BGR, THRB, ADAT2, C19orf12, SKA1, POPDC2, BMS1, TSNARE1, STX2, SOX2, STX18, PLCB1, CLASP1, SMAD4, CAMK2D, SGCD, DAPK1, QDPR, STAG1, THAP2, ERC2, IRS2, DZIP3, OR9A4, EED, LMX1A, BACH2, ATRNL1, PTPRM, TMX4, TCF7L1, TRPM1, PDGFRA, TSPAN8, AJAP1, CTXN3, KCNS3, ADARB2, SYT1, EBF3, RSU1, UCHL1, CPEB2, KBTBD8, IGF2R, HHAT, DIP2C, ARV1, MEF2C, LSAMP, MZT1
Column: 41598_2023_45201_MOESM6_ESM.xlsx-7_DEPs_Nasal_blackwhite_peaks-Unnamed_10
Caption: bronchial cells (log2 fold change > 1 and adjusted p < 0.1) (Supplementary Fig. **S2**)  Supplementary Table S2

Genes (9): FOXA2, TP63, SIX3, SCGB1A1, NKX2-1, MUC5AC, ITGA6, PAX6, KRT5
Column: 41598_2023_45201_MOESM10_ESM.xlsx-Sheet1-Target
Caption: in a 96-well plate, were stained as previously described12,18,57, using indicated antibodies (Supplementary Table **S6**)  Supplementary Table S6

Genes (1542): EHD3, PRCP, CFAP126, PRXL2A, DPEP2, SLC6A6, ENTPD3, CAB39L, SERPINI2, C10orf95, STARD10, SLC39A11, TMEM238L, PAX6, TCN2, SCNN1A, MMP7, FA2H, TM4SF1, CFLAR, TAGLN3, PLXDC1, LRRC36, WDR19, AR, MAP3K20, RNF32, SLC9A1, DSTN, GNPNAT1, ARMC3, RPGR, SLC22A5, EFCAB12, LMNA, OLFML2A, IL2RG, KLHDC9, MT1X, CD55, BAIAP2, HEBP2, CAPN5, DPY30, RIIAD1, HAGHL, CYSLTR1, PPP1R16A, GPR37L1, IGF1, PHLDA1, PDZD2, TSPAN15, CXCL1, DYNC2I2, PDXDC1, HOXA1, DRC9, LEKR1, ITGB8, LMO4, GAS6, MAN2A1, SLC43A3, PRKAA2, ARMC2, FOXE1, ARHGAP39, TLCD2, COL5A2, LIMCH1, PACRG, WDR54, GLB1L, TNFRSF19, AQP3, DOC2A, TAGLN, LRRC34, SPATA33, TUBA1A, SAXO2, KCNB1, CFAP157, BPIFB1, ANKUB1, GADD45A, DDO, ACACB, CIMIP2C, ANKRD45, CFAP276, SYNGR1, KLHDC7A, TMEM63A, MAPK15, CREB3L1, SFI1, IFT70A, CHRNA3, RFTN1, PIERCE2, CCNA1, EFNB3, STIMATE, CORO2A, RGCC, TP53AIP1, AOC1, FBXO15, GPR135, PROSER2, POLR1C, LRRC46, MT-ND1, SCGB2A1, GSTA3, ARMH1, NICOL1, BBOF1, PLPPR3, CFAP91, SMPD2, DNAI1, GPT2, CLDN11, BBS5, B4GALT5, CHI3L1, FAM167A, ALDOB, KIAA0513, ERICH2, CLDN8, PGM1, CHP1, TULP3, ELMOD1, BBOX1, MTSS2, COX7A1, MAN1C1, TBX6, SLC16A5, CRLF1, SLC27A2, LIPH, CIT, ZC2HC1A, SPRY1, BBS12, MT-ND2, CASTOR1, MUC13, CFAP20, SLC4A8, IQUB, ODF2, PPFIBP1, SLC2A4, SLC6A20, PDE9A, GPRC5C, CCDC40, VGLL1, TBC1D2, STAT4, CFAP54, DNAL4, FAM81B, ALDH3A1, IL10RB, NHERF2, WNT10A, KIAA2012, HAUS5, TRIP13, ZZZ3, S1PR5, APIP, FOLR1, PDE8B, PLA2G2A, TFF3, PTGFR, SULF2, ENKD1, CTXN1, BMP2, STON2, CYP4Z1, APOBEC3H, HMGCS2, IBTK, CFAP58, PLAG1, ACY3, TUSC3, FAR2, SLC4A11, ATP12A, SERPINB3, CCDC24, ANKRD50, CRTAP, STK33, PCDH20, RIPOR2, FOXD1, USP18, CYP2A13, LRRC4, PRR29, SPATA17, BPIFA2, TPD52, NEK11, BEND5, KEL, RBM38, SEMA3F, AGR3, LKAAEAR1, ADGRE5, GALNT2, CHL1, PTGR3, HK2, PPP1R14C, SYNGR2, FARP1, HGD, DMRT3, ADGRE2, CSPP1, SPTBN2, CCDC170, ELOVL7, RPGRIP1L, FOXJ1, PLA2G4F, SPACA9, SERPINB11, FAM227A, IER3, KL, CRYL1, TSPAN8, LY6G6C, CD164L2, TWIST1, CFAP119, HSD17B3, PCSK6, RCBTB1, CYP4X1, HOMER2, NAGLU, DGKD, SCARB1, C2CD2L, ZNF655, PIP, C9orf40, ACAA2, CIMIP1, ITGB2, SMARCA1, FOXN3, G6PD, PIK3R3, RHEBL1, MPST, ABITRAM, TP73, SSUH2, ARHGAP26, TWF1, DNAAF5, ROPN1L, RIBC2, TPRG1, SERPINB2, PZP, TMEM204, MAP9, TK1, COL21A1, DNAAF1, BBS9, STK36, WNT4, OSBPL6, TFPI2, PLAU, DLK2, NPHP1, HEPACAM2, MOK, ERO1A, HSPBP1, CHRNB1, C12orf75, NUAK1, SACK1A, PKIG, ENO4, TLR4, FBXO31, MAGEH1, ADAM28, FOXA2, HSD17B2, FTH1, COMP, GM2A, CDKL2, FKBP1B, FAIM, GDA, GCNT3, RND2, C2CD3, ODAD1, NMNAT2, GPI, ASRGL1, PLTP, DZIP1, CPM, FHOD3, DRC12, UBALD2, FBP1, APLP2, ATP7B, ZNF652, KRT40, OSR2, SPAG16, DYNLRB2, NUDC, SORD, DRC7, MAOB, C2CD2, NME5, PCOLCE, LY6D, TPM2, FLACC1, LPP, RUVBL2, SPATA4, SERPINF1, ENKUR, PRSS21, PLA2G4A, RERG, CEP41, STOX1, CC2D2A, FGD3, SFTPA2, AGR2, NT5DC2, FREM2, VWA2, CFAP70, BLVRB, GBP1, BCL2L15, CERK, FGFR3, CELSR1, MUC16, ODAD4, SPPL2B, CEP128, TMEM158, OTX2, AKR1A1, PLA2R1, KATNAL1, CFAP100, SERPINA1, POU2AF3, RIMS1, GPM6B, TMEM160, TPD52L1, MUC5AC, SURF2, ARRB2, KNDC1, HOPX, CPA4, CCDC66, PAM, KLF4, CYP26B1, MBOAT2, CYB5D1, FBN2, JAG2, GGACT, SLC12A2, IRX2, SLC67A2, SMYD2, CFAP206, GLTP, COX6B2, TMPRSS13, EFHD2, GLB1, TBC1D8, EIF2AK3, NOL6, LYZ, PPP1R3C, PRMT8, KAZN, LRRC10B, CD99L2, BCAM, CDC42EP3, BDKRB1, OTX1, LXN, TUBA4B, TXNIP, MAGI2, DIO1, MT1F, CANT1, CKAP4, TOR4A, IDI1, CXADR, CYB5A, DMKN, MLF1, MUC5B, PDK4, FTO, IRX1, GABRP, GPR37, FAM3B, MAGI3, MAOA, FST, LPCAT4, CYP1A1, DNAAF19, CHST11, CLDN3, C2orf72, IPO4, SYT7, PGAP4, PAX9, FAM107A, CFAP73, MED25, TUBB4B, ZC2HC1B, IRAK4, CRISPLD1, CHST15, STX11, SLC27A5, C1QTNF4, ATP6V1B1, SLC35D2, TSPAN7, DNAAF3, TMEM63C, ITPR3, SLFN13, CCNP, MUC2, SLC2A13, BCKDHA, UGT2A1, BCL11B, CNOT10, ATAD3C, DCDC2B, LIME1, SGCE, FZD5, BPIFB2, CD109, KIF9, GNAL, SERPINB1, ANKRD13D, SELL, C2orf81, LOXL4, SCG5, ESR1, PLK2, CABYR, SPAG17, THBS1, KCNQ1, CRYAB, FAM229B, NUPR1, CLBA1, ADRA2C, PASK, REEP6, USP10, ADRA2A, SMPX, PPM1H, PTN, GALE, VILL, LRMDA, MSLN, HS3ST6, CYP2F1, LRRC23, CIMAP1B, TSPAN9, MSRB3, CFAP251, ST6GALNAC2, CHD1L, C1QL2, FERMT2, ITM2C, HSPB8, HTRA1, ANXA10, NIPAL2, OSBPL9, UBXN10, RNF152, EMP2, CCDC191, BBS1, CRIP2, SEMA5A, FAM3D, C21orf58, TEKT4, FURIN, RAB15, SLC16A7, DHRS9, TRH, KCTD12, CFAP43, CFAP74, EPB41L1, GATA6, DUOX2, PIK3CD, XPNPEP3, SLC51A, HM13, PRICKLE1, SPAG8, RAP1GAP, SMPD1, BICC1, MPV17L, ST6GALNAC1, PLAAT2, ADAMTSL5, ERICH5, EHF, CALHM6, NTN1, SNTN, TMEM37, CTSL, CEACAM7, PIGR, S100A9, TUBB3, CLXN, PABPC4, ATXN1, CCL15, FEZF1, CYGB, ZNF503, NOTCH2, CYP2J2, NR2F6, RPRM, TMEM176B, COMT, VSIG2, NSF, LYPD6B, RAC2, NCDN, PRR5L, AFDN, GSTO2, ZFYVE9, SCAMP4, IQCH, HS6ST2, CCDC157, TMEM139, SLC22A4, TPPP3, MDH1B, ABCC2, TMEM181, ERLN, FYB2, CFAP77, ZNF3, RIBC1, MATCAP2, THEMIS2, NHERF1, PLEK2, DNAI4, ECE1, ID2, HNF1B, AGBL2, PLLP, CST6, ELOVL1, ADGRF5, FRAT2, F2R, STMN1, DENND6B, GCLC, FANK1, CYBA, SYT17, AKAP14, AXIN2, MORN2, SOX15, HYAL1, ELOVL5, ADTRP, TMEM116, NEU4, CALM2, SLC23A1, ORAI2, CYP1B1, IGSF5, MIA, LRGUK, PRSS23, WNT16, SLC2A10, PTPRJ, DNAI3, NAT14, NHLRC4, ANK1, CBR1, SNCA, TSNAXIP1, CLDN10, SLC2A8, DCAKD, FMO3, CHP2, TTLL12, IGFBP3, HCLS1, SHISA2, RNASET2, GNA14, IL22RA1, CIBAR2, SSBP4, VRK3, TTLL1, DYNLT4, MTMR11, PPP6R1, APOBEC3F, IDS, ASCC2, ELF5, SPATA18, ANKRD65, C22orf23, CFAP36, EPB41L4A, MBNL3, MGST2, CNIH2, DNAL1, DTNA, STOM, HLF, GLUL, GPR162, FMO5, GBP6, TMEM67, PPP1R14A, IQCE, NAV1, SPEF2, POFUT2, CYP2B6, CYP2A6, MORN1, CXXC5, STIM2, ICAM4, GSTA4, KIF26B, BCL2A1, LRIG1, CHAD, JHY, TIMP2, NEIL1, NPW, CFAP44, STRA6, CAPSL, FAM177B, HSPB1, CHST12, CYP26A1, PIH1D2, P2RX4, HEXB, SLC26A2, SUCLG2, BAMBI, CFAP184, NR2E1, CEP164, RDX, MAP7D2, FBXW9, IRF9, C11orf97, LSP1, MT1E, GOLM1, TFF1, GPX4, ICAM1, C1orf141, CFAP107, DYNLT5, CD36, TRIM7, MAP1B, PAG1, SNAI2, KRT14, FBXO17, LZTFL1, KLHL21, SLC44A3, TBC1D30, TCF7, HOATZ, COPZ2, NOX1, PSENEN, DNAAF2, KIF24, PYGL, EFCAB10, DNAI7, KCNJ15, GNB4, SPRR1B, RGS22, MAP1LC3A, SDK1, CARD19, HP1BP3, TM9SF1, CGNL1, SAA1, ITGB3BP, LOC728392, BAIAP3, TMEM213, ABCC4, CFAP61, CFAP65, CXCL14, STX2, LRRC27, SPATS1, LRRC73, EPN3, EYA2, SAXO4, PRDX1, SERPINB10, CDHR3, CDK20, ARL6, TMEM17, SIN3A, TGFBI, TMT1B, WNT7B, PYCR1, IFT38, ARMH2, S100A14, RAET1G, BCL2L1, HERC1, RALGPS2, PLBD1, NRBP2, DYNC2I1, DYNLT1, SLC25A37, BAIAP2L1, TNNI3, ABHD6, ANKMY1, SMKR1, ARHGAP10, RNASEL, TMEM52, VANGL2, C11orf16, SERPING1, DIAPH2, B3GNT5, AJAP1, DUSP18, MKNK2, PLOD1, RAB37, P2RY1, VCF2, DKK3, MCAT, S100P, ATG9B, MYEOV, CFAP263, LRRC17, VMO1, SPMIP6, CD300LF, SOCS1, DNAJC12, GNG11, TGFB3, BMP8A, STMND1, TLE1, ZBTB10, WDR25, MAJIN, LIX1L, TMC6, PLAAT3, KCNH3, ACYP1, PCYOX1, CNN3, GPX2, FUT6, C11orf91, PALM, GUCY1A1, C6, DEF6, PODXL, TMEM176A, CFAP210, DNAJA4, METTL27, HSPA12A, CIMAP3, SAA2, ABHD14B, DZANK1, MYOT, SULF1, SLC31A1, PMM1, POU2AF2, SRARP, BEST4, SORL1, ENTPD2, VIPR1, CXCL2, PAX7, PDCD4, INPP5E, PLA2G10, TMEM64, LAMP3, C5AR1, SIX3, ERP27, KANSL1L, RFX2, GON7, MAGED2, WDR73, GK5, NTS, IP6K3, FLT4, SMAGP, TRIM55, MYB, CLMB, CD38, SLC8B1, TFCP2L1, PDPN, PIK3IP1, TMEM178B, ACSL5, KCNK5, TMEM92, KCNG1, EVA1C, SACK1D, LDLRAD1, TBX3, CD4, TOGARAM2, PDLIM1, TMPRSS11D, TMEM164, TEAD2, TP53I3, CIMIP2B, ZMYND12, SMIM5, ANTKMT, TUB, INPP4B, PGBDF, BMP7, PLAAT4, TREM1, DNAAF4, RNF128, CNTN3, GASK1B, IK, PRSS3, MESP1, FABP5, CFAP90, STK17A, SLC1A1, SFRP2, SLC15A2, CTSF, DNALI1, CFAP53, HSPH1, MARCHF10, PCYT1B, WFDC2, TSPAN11, METRNL, GPNMB, INSIG1, WDR90, C3, ARL13B, FAM161A, TTLL9, HR, SLC22A16, ADRA1D, STC1, TMPRSS4, TCEA3, CIMIP6, MYCBPAP, LPIN1, SERPINB13, PABPC1L, CTSB, IRX3, CAPS, ARHGAP33, DLGAP1, DUSP19, C1orf87, AMDHD1, ISL1, MIPEP, PHEX, WRAP53, LOXL1, PLEKHG1, HOXA5, DIRAS3, TNFRSF18, LPCAT2, DNAAF6, LMO3, ID3, PRICKLE2, CAMK1D, IFT56, CLMN, SRD5A2, FOXG1, PIERCE1, IFI27L2, ALDH1L1, LDLRAP1, HACD4, GK, NIBAN1, CEACAM5, ATAD2B, TMEM107, OSCP1, LRP10, TUSC1, ADARB2, CPD, MMP10, CEP126, MAPK13, HMGB3, SMPDL3A, ANAPC4, CFAP47, IFTAP, CDIN1, NR4A3, RFX3, PLAC8, PTAFR, RAB36, GPR137B, WDR93, GAS1, FZD4, EGFL6, PPP1R42, CAPN13, MAPRE3, NKX2-1, TMEM231, GGT7, TTLL5, S100A4, WHRN, EFHB, PPOX, DRC10, TLCD4, RSPH14, OCA2, PITPNM1, HCAR1, BPIFB4, FUT3, FCHSD2, MRTFB, IFT46, MEIG1, FOXN4, WDR49, SEMA6D, IFT27, IFT122, GNAI1, BARX2, ZNF232, BACE2, ATP2B4, CCDC146, SLC16A3, DRC8, DAPK2, TST, LRRC49, LAG3, EPAS1, SPA17, LIF, LRTOMT, ELK3, SCARA3, C16orf54, ARFGEF3, DNAH12, EFHD1, LRRIQ1, MS4A8, ELL3, CA8, DUSP14, TRIM31, ST3GAL5, BASP1, IRAG2, RAP1A, A4GALT, DZIP3, ALOX5, FAM222A, DYNLT2B, SIX2, ZMYND10, SPINT1, NLRP2, CDCA7L, CEMIP2, LRRC74B, SPDEF, DNAH3, IL1RAP, CFAP95, TEKT1, TMED3, ZBBX, TGM1, MEX3A, IL1RN, GOLGA8B, CDH5, IFT74, RBP1, RORB, DPP4, ITGAL, ZNF703, CD3D, RSPH9, SLC34A2, PADI1, RAPGEFL1, TTC21A, SPSB1, SMAD6, ESPN, IDNK, MLPH, PFKFB3, NR2F1, DRC1, TMEM184B, MOB3B, LRG1, DNAAF11, NDRG1, FAM181A, PARVA, MYORG, MT-ATP8, CCDC85C, IFT88, TSTD1, RRAD, PRR7, MRAP2, CCPG1, MEIS2, LCA5L, HEY1, ARL11, CYP39A1, LARP6, IFT43, KIF6, PEG10, CFAP141, ODAD3, AK8, C10orf67, PADI3, TSPYL4, CIB2, CCDC17, TSPAN13, HOXA3, DPCD, BDKRB2, IGFBP7, CALML4, RUVBL1, KIZ, CRY1, EPHB2, MDFIC, DRC3, NKX3-1, DNAH7, CP, MZF1, EFHC1, GRAMD2B, ECT2L, SCNN1B, POF1B, MGP, MED8, ABHD2, BRD3OS, ULK4, FAM174B, HAL, GIPR, TOGARAM1, RHOH, SGSM1, SLC25A23, LEF1, ATP10A, ZNF189, AMTN, DEGS1, NFRKB, PPARG, CHD3, PKIB, SLC7A1, CARS1, LGI1, VSTM2L, CPPED1, DNAJC1, C20orf96, IL1R1, MORN3, RASD1, CCDC39, LYPD2, CAP2, HPDL, TSPOAP1, MAP6, GRINA, SYNJ2BP, DRC4, SLC25A35, KRT13, VEGFC, SLCO4C1, SGPP1, RRM2B, TGM3, CD79A, ATP13A2, TCTN1, TSPAN19, KIF21B, BCAS1, ODF2L, AREG, DRAM1, GNPTAB, CCRL2, SFTPB, MCF2L, GALNT7, MYLK, PCSK1N, LY96, CERS4, C6orf52, SLC48A1, KCNAB2, CHCHD7, ID4, AQP5, CNR1, FGF14, STS, KAZALD1, CFAP46, IL33R, CTNNBIP1, NDFIP1, HOMER3, KIF19, FAM171A1, LIMA1, CDHR4, TMEM117, MSRB1, TTLL10, BCAR3, SUSD3, CCDC125, CALML5, CLEC2B, TIPE1, IFT57, CIBAR1, ICAM5, WFDC1, NEDD9, ABLIM1, HSD11B1L, GALNT10, SELENOW, PRKCA, SLURP1, FERMT1, DMRTA2, TRIM47, MGAT3, CBY1, S100A7, ADH1C, UFC1, ARL4D, COL23A1, CFAP299, INSR, C9orf152, MAK, FAM216B, SULT2B1, SEMA4D, CRIP1, GRIN3B, PCP4, TMEM138, MORN5, KCNJ12, MSMB, FOXA3, CATSPERD, CAPN6, STATH, KDM1B, GET1, CFAP57, SPRR3, VWA3A, ACP2, PLA2G6, AKR1B10, DAPL1, KCNE3, RBKS, PSCA, REEP1, AK9, GBP2, CFAP52, SPAG6, PADI2, CDKN2B, CFAP221, IL5RA, EFCAB14, ZKSCAN7, CCDC78, PRUNE2, CCDC89, GALNT12, DTX3, NXPE3, SRC, PPFIBP2, AK1, DAB2, DZIP1L, ITPRIP, RSPH4A, EDN1, CFAP96, CES4A, ADIRF, TP63, B9D1, FAIM2, CABCOCO1, DLEC1, DENND1C, F5, ERN2, DOK1, SLC13A2, DMWD, BMP3, CRYM, SFXN2, RNF39, CFAP298, P2RY2, LOX, CSTA, GAS2L2, MAP1A, CCDC34, CDC42BPA, TMEM229B, RUNX1, DYDC2, OXTR, AK7, GSTA1, SNX12, PTPRU, CFAP45, SFXN3, ELN, DMTN, ANPEP, NCOA4, ADAM10, PLIN5, UPK1B, RADX, RHPN1, CENPM, ANKRD54, TTC16, FGFR1, DNAI2, CFAP300, ZDHHC20, CAVIN3, COL8A1, LGALSL, SLC6A16, PLEKHH1, MANSC1, ALOX15B, SKAP2, MYLK3, DHX35, LIMD2, WDR38, ETNK2, INTU, CYP2C18, ERICH3, BNC1, NDRG3, DISP1, SLC33A2, SPEF1, NCMAP, RGL1, IRX5, TSPO, C6orf118, SYTL4, SLC39A8, LHX6, LIAT1, PCSK5, F3, N4BP3, FER1L6, HBB, GNE, GIPC2, SEMA4A, TMEM232, DBP, LYNX1, RSPH1, CDC42EP5, GALNT14, DRC11, EPS8, LRRN1, FAM47E, DAPK1, ODAD2, IFT81, FHAD1, PPIL6, RHOU, EDARADD, NEURL3, AHRR, PLSCR4, DPF1, SMIM31, DAW1, TYMP, FAM149A, ZNF664, XPO6, HMOX1, CETN2, SPTSSB, SLC22A17, DNAJB13, ANGPTL2, PCDH19, MNS1, SP8, UBXN11, LRRC71, GJB2, FUT2, CFAP144, KDELR3, POR, DRC2, ALPL, SCIN, PAPSS2, KCNE1, HYDIN, CA12, SLC16A1, SEL1L3, BICDL1, GRAMD1B, MRLN, MCC, IFT22, SERPINA6, PAX3, CXCL6, NECTIN1, SH3BP1, ASPHD2, MUC12
Column: 41598_2023_45201_MOESM5_ESM.xlsx-DEG_all-Unnamed_1
Caption: observed CC10+ secretory club (-like) cells in both nasal and bronchial cell cultures (Fig. **S1**)  Supplementary Table S1

Paper: PMC10616285 (part 1 of 2)
